Paper: PMC5483912
Gene lists read by software from the paper's tables and supplementary files (Rummagene). Names were converted to human gene symbols, whatever the organism studied; row order is not kept.

Column: zjm2105.nxml--Demographic_information
Caption: Epidemiological data for MDR-TB patients are shown in **Table 2**  Epidemiology and spoligotypes of sputum samples determined by the Xpert assay to be RIFrXpert scoreC4DCC6C2C3C5C8ND
Genes (6): C2, C3, C4A, C5, C6, NDP
